Source: Rummagene, which extracts columns of genes from supplementary tables. Genes are given as human symbols even where the study used another organism, and not in the table's order.

Genes (447): ACSL4 ACTB ADAR AGO2 AGPS ALAS1 ALG8 ANAPC13 API5 ARF6 ARHGAP31 ARHGEF7 ARID2 ARIH1 ARL14EP ATAD1 ATG12 ATG14 ATG3 ATG5 ATG7 ATG9A ATMIN ATP13A1 ATXN2L B2M BCAP31 BCL2 BCL2L1 BECN1 BRAT1 CAD CAMLG CARM1 CCDC71L CCNA2 CCT7 CCZ1 CCZ1B CD274 CD2BP2 CDC37 CDC42 CDK1 CDK13 CENPI CENPM CEP55 CERS2 CFLAR CHCHD6 CHIC2 CHMP2A CHMP3 CHMP4B CHMP5 CHMP7 CHP1 CHTF8 CHURC1-FNTB CLSPN CMAS COG7 CREBBP CS CUL3 DAGLB DCP1A DET1 DHX15 DHX33 DICER1 DIMT1 DLD DNAJB9 DNAJC13 DNAJC2 DNTTIP1 DOT1L DSCC1 DVL3 E2F3 EDC4 EEF2KMT EFNA2 EIF2B1 EIF2B4 ELAVL1 ELMO2 ELOVL1 ELOVL5 EMC1 EMC2 EMC3 EMC4 EMC6 EMC7 EMC8 ERI3 ETNK1 EXOSC7 F8A1 F8A2 F8A3 FAM86B1 FAM86B2 FBXO4 FBXO7 FECH FGFR2 FITM2 FKRP FLAD1 FNTB G6PD GALE GBP2 GCLC GINS3 GLS GNA13 GNPAT GNPNAT1 GOSR1 GPAA1 GPI GSS HACD2 HDAC1 HEATR6 HEXIM1 HGS HIRA HIRIP3 HSF1 HSPA13 HSPA8 HSPH1 ICMT IER5L IFNAR1 IFNAR2 IFNGR1 IFNGR2 IKBKB IKBKG IL17RC ILF2 ILK ING2 ING3 INTS5 INTS6 IPMK IPPK IRF1 IRF2 IRF9 IST1 ITGAV ITGB1BP2 ITGB5 JAGN1 JAK1 JAK2 JMJD6 KAT2A KHNYN KIF14 KLF13 KLF16 KLF3 KLF5 LDLRAD1 LEPROTL1 LIAS LIN9 LIPT1 LIPT2 LRP1 LSG1 LSM1 LSM8 MAP3K7 MAPK1 MARK2 MBD3 MCL1 MDH2 MED12 MED14 MED15 MED16 MED17 MED18 MED21 MED23 MED24 MED25 MED4 METTL3 MEX3A MGAT1 MIIP MIS18BP1 MKI67 MNT MON2 MPDU1 MPI MTA1 MTCH2 MYBL2 NADK NALF2 NANS NASP NAT1 NCBP1 NCBP2 NCOR2 NEXN NIPAL3 NMNAT1 OASL OGFR OGT OR2C1 OSBPL11 OTUB2 PABIR1 PAK2 PAN2 PCBP2 PCED1B PCNP PCYT2 PDCD1 PDHA1 PDHB PDXK PEDS1 PEX1 PEX16 PEX26 PEX5 PFDN2 PFDN5 PGRMC2 PHF13 PHF6 PHIP PI4KB PIGA PIGB PIGC PIGH PIGK PIGL PIGM PIGO PIGS PIGT PIGU PIGV PIGW PIGX PIGY PIK3C3 PKN2 PMM2 POLE4 PPCDC PPM1G PPP1CA PPP1R8 PPP2CA PPP2R2A PRPF8 PRRC2C PRSS58 PSMA3 PSMB1 PSMB8 PSMD1 PSMD2 PSMF1 PSMG1 PTAR1 PTGER4 PTK2 PTPN2 RAB35 RAB5C RAB6A RAB7A RAD51 RAD51C RAF1 RB1CC1 RBBP4 RBCK1 RBFOX2 RBM25 RBM28 RBM34 RBM7 RBMS1 RBPJ RER1 RGP1 RHOA RIC1 RIF1 RMI2 RNASEH2A RNASEH2B RNASEH2C RNF31 RNF4 RNMT RPL28 RPL37 RRP8 RRS1 RTEL1 RTP2 SAMD4B SAP18 SARNP SBNO2 SCAF4 SEC31A SEC62 SEPHS1 SESTD1 SETDB1 SHOC2 SIN3A SLBP SLC25A1 SLC25A19 SLC25A22 SLC35B4 SMARCB1 SMG7 SNAPC1 SNX27 SOCS1 SOST SP3 SPCS1 SPOP SPTLC1 SPTLC2 SPTSSA SRM SRP19 SRP68 SRP72 SRP9 SRRT STAT1 STAT2 STEEP1 STK38L STOML2 STPG1 STUB1 SURF4 SUSD6 TAB1 TAB2 TADA1 TAF6L TAP1 TAP2 TAPBP TAPT1 TAX1BP1 TBK1 TBL1X TBL1Y TECR TESC TGFBR2 TGFBR3L TICRR TIPARP TK1 TM2D2 TMEM127 TMEM245 TMEM41B TNFAIP3 TOMM22 TPR TRAF2 TRAF3 TRAIP TRIM28 TRNAU1AP TRPM7 TSPO UBAP2L UBE2B UBE2N UBP1 UFC1 UFL1 UGP2 ULK1 UPF2 UROS USP18 USP37 USPL1 UTP15 UXS1 VDAC2 VPS13A VPS16 VPS18 VPS29 VPS33A VPS35 VPS4B VPS51 WDR25 WDR82 WDR83 WIPI2 WTAP WWP2 WWTR1 XRCC3 XRN1 YAP1 YIPF5 YY1 ZC3H3 ZC3H4 ZC3HAV1 ZFR ZFX ZNF574 ZNF593
Column: 12943_2021_1462_MOESM2_ESM.xlsx-Table_S2-Unnamed_13

Genes (553): AAGAB AARS2 ABCB9 ABT1 ACAD9 ACMSD ACO2 ACTR2 ACTRT3 ADAR ADCK1 AGO2 AHCY AHDC1 AHNAK AHSA1 ALOX5 AP2A2 ARAF ARHGAP19 ARHGAP39 ARL16 ARPC4 ARSG ASAP3 ASH1L ATAD3A ATG12 ATG13 ATG14 ATG2A ATG3 ATG5 ATG7 ATG9A ATP11C ATP13A1 ATP5F1A ATP5F1D ATP5ME ATP5MF ATP5PD ATPAF2 AZI2 B4GALNT2 BABAM1 BANP BAP1 BCAR1 BCCIP BECN1 BIRC6 BMP3 BRDT C1QA C6orf118 CABP1 CALHM1 CALR CAMSAP3 CAND1 CAPZB CBFA2T2 CCDC51 CCDC6 CCL21 CCNT2 CD274 CDH24 CDH9 CDK1 CDK15 CDKN2C CFLAR CHCHD1 CHIC2 CHID1 CHMP3 CHUK CITED1 CLCA2 CLCN1 CLDN14 CNOT12 CNOT3 COA3 COA5 COA7 COG2 COQ2 COQ3 COQ4 COX11 COX18 COX5B COX6B1 COX6C COX7C CPTP CREBBP CRTC3 CSNK1A1 CSTF2 CTCF CTSW CYP1A2 CYP2A13 CYP2A6 CYP2A7 CYP2J2 CYP4F3 D2HGDH DAPK3 DARS2 DCPS DDX51 DDX59 DEFA1 DEFA1B DEFA3 DEFA4 DEFA5 DEFA6 DHPS DKK3 DNM1L DPH5 DPH6 DSC3 DTHD1 DYNC1LI2 EARS2 EBNA1BP2 ECSIT EFHC2 EI24 EID2 EIF4E EIF6 ELAC2 ELANE ELL2 EMC6 EMC8 ENO1 ERAS ERCC3 ETNPPL FADD FARS2 FASTKD4 FBXL5 FCHO2 FDX1 FECH FITM2 FOXA3 FOXRED1 GABARAPL2 GAS1 GFM1 GFM2 GJA4 GJD2 GLRX3 GLRX5 GLTP GLYAT GLYATL3 GNL1 GPAA1 GPI GRB14 GRWD1 GSK3A HCCS HCK HDAC1 HDAC3 HEMK2 HEXIM1 HIGD2A HIGD2B HMOX1 HNRNPK HNRNPU HOXD8 HSD17B1 HTR2A HTRA4 IARS2 ICE2 IFNGR1 IKBKB IKBKG IL17RD ILK IPMK IRAK3 IRF1 IRGM ISCA1 ISCA2 IST1 ITGAV ITGB2 ITGB5 ITM2C IWS1 JAK1 JMJD6 JUN JUNB KEAP1 KIF2A KLF16 KLHDC7B KLRK1 KRT6A KRT6B KRT6C L3MBTL2 LAGE3 LAMC3 LARS2 LAS1L LHFPL1 LIAS LIG3 LIPC LIPT2 LPAR6 LRRC14 LRRC27 MALSU1 MAN2B2 MAP2K7 MAP3K7 MAPK1 MAPK1IP1L MAPKAPK2 MARS2 MBD3 MED1 MED7 METAP2 MEX3A MFN1 MGRN1 MIB2 MMP14 MMS19 MPP7 MPPED1 MPZ MRGPRX1 MRGPRX2 MRGPRX3 MRGPRX4 MRPL1 MRPL11 MRPL12 MRPL13 MRPL14 MRPL17 MRPL2 MRPL21 MRPL22 MRPL23 MRPL3 MRPL32 MRPL33 MRPL36 MRPL38 MRPL39 MRPL4 MRPL41 MRPL43 MRPL44 MRPL45 MRPL51 MRPL55 MRPS15 MRPS16 MRPS18A MRPS21 MRPS27 MRPS28 MRPS7 MSMB MT-CO1 MTG2 MTO1 MTRF1 MTRF1L MYL6B MYO19 NAA35 NARS2 NCAPD2 NCBP1 NCBP2 NCK2 NDUFA1 NDUFA13 NDUFA2 NDUFA5 NDUFA6 NDUFA9 NDUFAB1 NDUFAF3 NDUFAF4 NDUFAF5 NDUFAF6 NDUFAF7 NDUFB11 NDUFB3 NDUFB5 NDUFB6 NDUFB7 NDUFB8 NDUFB9 NDUFS1 NDUFS2 NDUFS5 NDUFS7 NDUFS8 NDUFV1 NDUFV2 NEDD8 NELFB NELFCD NFS1 NIPA2 NKX2-4 NOB1 NPR3 NR2E1 NRBF2 NRSN1 NSD1 NSUN4 NUGGC OGG1 OR4C13 OR4C15 OR4C46 OR4X2 OR56B4 OR5AN1 OR6C1 OR7C2 OTUD5 OTULIN OXSR1 PABPN1 PAK1IP1 PAX3 PCIF1 PDE12 PDK1 PDSS2 PDZD2 PEDS1 PEPD PGAM1 PGAM4 PGD PGK1 PGLS PIGS PIK3C3 PITX1 PKM PLA2G4D PLAC9 PNKP PNMA2 PNPT1 POLG POLR2A POLR3H POU2AF2 PPARA PPP1R8 PPP2R2A PRL PRLH PRPF4 PSMG1 PTAR1 PTGER3 PTPN11 PTPN2 PTPRC PTTG1 PTTG2 PWWP2B QRICH2 QRSL1 RARA RB1CC1 RBBP4 RBCK1 RBM27 RELA RFWD3 RFX6 RGL3 RHBG RIMKLB RLF RND1 RNF126 RNF128 RNF31 RNGTT RPUSD4 RSAD1 RTN1 SCO2 SCRIB SDHAF1 SDHB SELL SERF1B SERPINB9 SHARPIN SHC1 SHQ1 SHROOM3 SLC16A4 SLC1A2 SLC25A24 SLC25A3 SLC25A32 SLC25A51 SLC25A52 SLC38A3 SLC39A1 SLC4A1 SLCO1B1 SLCO1B3 SLCO1B3-SLCO1B7 SLCO2B1 SLITRK5 SMARCA4 SMOX SNAI3 SNAP25 SOCS1 SOHLH1 SOX7 SPIDR SPOP SPP2 SSBP1 SSR4 ST3GAL2 ST6GAL1 STAM STAT1 SULF2 SULT4A1 SUPT4H1 SUPV3L1 SYCP3 SYNPO SYT12 TAB1 TAB2 TAF1C TAF2 TAF7 TAMM41 TAPT1 TAX1BP1 TBK1 TCERG1 TCHHL1 TET3 TFB2M TFRC THNSL2 TIFA TIMM17A TKT TM2D1 TMEM117 TMEM127 TMEM26 TMX1 TNFAIP3 TNFSF12-TNFSF13 TOB2 TOMM7 TPI1 TPT1 TRAF2 TRIM43 TRIM43B TSFM TSPYL1 TSR2 TTC3 TTC4 TUBB2A TXNDC17 UBA6 UBE2L5 UBE2M UBE2N UBE2T UBE4B UGCG ULK1 UNC45A UQCRC1 UQCRC2 UQCRQ USE1 USH1C USP31 USP7 VAX2 VDAC2 VDAC3 VPS11 VPS33A VPS41 VPS4B VWC2 WARS2 WDR5 WDR82 WIPI2 WRAP53 XAB2 XIAP YTHDF2 ZC3H18 ZC3H3 ZCCHC8 ZCCHC9 ZER1 ZIK1 ZNF16 ZNF274 ZNF341 ZNF536 ZNRF3 ZSWIM8 ZZZ3
Column: 12943_2021_1462_MOESM2_ESM.xlsx-Table_S2-Unnamed_15

Genes (40): ALG13 ALKBH1 ANGPT2 ATAD2B AURKB BRD4 BRD9 CBX5 CDC5L CHAF1B CHD1 CHMP4B CREBBP CSF3 DMTF1 DPF2 EHMT1 EIF6 ELP3 GARS1 HDAC3 HLA-DQB2 KAT8 KDM4C MAP3K7 MECP2 MIER1 NCOA3 PHF2 PRDM5 PRMT1 PTGER3 RNF4 RPS17 SATB1 SUZ12 TAF9 TERF2 TGFB3 ZMYND8
Column: 12943_2021_1462_MOESM2_ESM.xlsx-Table_S2-Unnamed_17

Genes (249): ADAM17 ADAT2 AHSA1 ALG3 ALG9 ANAPC15 API5 ARHGEF7 ARID4A ATAD1 ATG12 ATG13 ATG14 ATG3 ATG5 ATG7 ATG9A ATP6AP2 ATRX AURKB BAG6 BOD1L1 BRAT1 BRD9 C11orf98 C1QL4 C9orf78 CAD CCNA2 CCNC CCNE1 CCNK CCNL1 CD274 CDK13 CDK2 CEP55 CFLAR CHMP5 CHMP6 CIRSR CMTR2 CNOT8 COMTD1 COPB2 CTPS1 CUL2 CUL3 CYP4F3 DCP1A DDX59 DET1 DGCR8 DHODH DICER1 DIS3L2 DNAJC2 DPH5 DSN1 E2F3 EFTUD2 EHMT2 EI24 EIF2B5 EIF4ENIF1 ELL EMC2 EMC3 ERCC6L ERI1 EWSR1 F8A1 F8A2 F8A3 FADD FBXO3 FITM2 FOXM1 GFPT1 GGNBP2 GINS4 GLRX3 GLS GLYR1 GMEB2 GPI GSPT1 HDAC1 HEMK2 HEXIM1 HIRA HM13 HSPA13 HUWE1 IKBKG INIP INTS3 IRF1 IST1 ITGB1BP1 JAGN1 JMJD6 KDM5C KDM8 KLF16 LARP7 LEMD2 MAP2K3 MAP2K4 MAPK14 MBTPS1 MED12 MED13 MED14 MED16 MED17 MED23 MED24 MED25 MED26 MED4 MED9 METTL14 MGA MORC2 MPDU1 MPHOSPH8 MTERF3 MTR NAPA NCBP1 NCBP2 NFYC NOL3 NRBF2 NUDT21 OLFM2 OPA1 OR2L2 OR2L3 OR2L5 OR2L8 OTULIN PAK1IP1 PAX8 PCBP1 PDS5A PEX1 PEX16 PEX2 PEX3 PGM3 PIGU PMM2 POLR1A PPHLN1 PPM1F PPP1R15A PRDX3 PRPF39 PRRT1 PSMA7 PSMB8 PTPN2 RAD51 RAE1 RANBP3 RB1CC1 RBCK1 RBM12 RBM26 RBM5 REEP4 RGP1 RIC1 RIPK1 RMDN3 RNASEH2A RNASEH2C RNF31 RPA1 RPRD2 RPUSD4 SAMD4A SCAF4 SEC11A SEC63 SIRT6 SKP2 SLC16A1 SLC33A1 SMCR8 SMNDC1 SNAPC4 SNRPB SOCS1 SP1 SP3 SPSB1 SRP72 SRRD SRRT STUB1 SUSD6 TAB2 TAF6L TBK1 TFRC TGFBR2 TIMM22 TMEM127 TMEM245 TNFAIP3 TOMM7 TPR TRAF2 TRAF6 TRMT6 TRPM7 UBE2M UBE2N UBR5 UFC1 UFL1 UFM1 ULK1 UMPS USP7 USP9X VCPIP1 VDAC2 VMA12 VPS11 VPS13A VPS16 VPS18 VPS29 VPS33A VPS35 VPS37A VPS52 WDR55 WDR7 WWP2 XPO4 XPO7 ZBTB7A ZC3H13 ZNF48
Column: 12943_2021_1462_MOESM2_ESM.xlsx-Table_S2-Unnamed_19

Genes (104): ACY1 AP2S1 ARHGEF7 ARID2 ARID4A ARIH1 B2M B3GALT4 C4A CALR CASP8 CBFB CDK13 CMIP CREBBP CXXC1 DDX59 DERL2 ERAP1 ERP44 FADD FAS FLCN GFM1 HNRNPAB HNRNPU IARS2 ICAM1 IFNAR1 IFNAR2 IFNGR1 IFNGR2 IK IPMK IRF1 IRF9 JAK1 JAK2 KCTD5 MARS2 MED12 MED14 MED23 MFN1 MOGS MON2 MPHOSPH8 NCKAP1 NCSTN NFKB2 NHLRC4 NLRC5 NME3 NRBP1 NXT1 OTUD5 PDCD1 PDIA3 PDS5A PEX1 PHF12 PIGM PKN2 PPP6C PRR3 PTPN11 RB1CC1 RBBP4 RBM25 RCE1 RRAGA RRP7A RSF1 RUNX2 SHMT2 SIN3A SMS SOD2 SP3 SQSTM1 SSBP4 STAT1 STAT2 STEEP1 STK38 SYTL3 TAF2 TAP1 TAP2 TAPBP TMED5 TNFRSF1A TNFRSF1B TNFSF9 TPR TRADD TRAF1 TRPM7 UBE2J1 UBE4B USP7 VPS13A ZC3H4 ZEB2
Column: 12943_2021_1462_MOESM2_ESM.xlsx-Table_S3-Table_S3_Summary_of_65_sensitizer_genes_and_40_resistor_genes

Genes (35): BTLA CCL5 CD27 CD274 CD276 CD28 CD40 CD47 CD70 CD80 CEACAM1 CTLA4 CXCL10 CXCL9 HAVCR2 ICOS ICOSLG IDO1 IL10 IL1A IL1B IL23A IL6 LAG3 PDCD1 PDCD1LG2 SIRPA TGFB1 TIGIT TNF TNFRSF14 TNFRSF18 TNFRSF4 TNFSF9 VTCN1
Column: 12943_2021_1462_MOESM2_ESM.xlsx-Table_S5-Table_S5_The_list_of_immune-related_features

Genes (87): AJUBA AR ARID3B BCL10 BCL11B BCL2L11 BCL6 CD58 CDK6 CDK8 CEBPA CHEK2 CIITA CREB1 DCUN1D1 DDX41 DTX1 EGR1 EIF4A2 EIF4E ESR1 ETV1 ETV6 FLT1 FYN GAB1 GAB2 GNA11 GNAQ GSK3B HDAC1 HIF1A IL3 INPPL1 IRF8 KLF2 KSR2 MAP3K13 MECOM MUTYH NCOA3 NFE2L2 NFKBIA NRAS NTHL1 NTRK2 NTRK3 NUF2 NUP98 P2RY8 PAK1 PHF6 PIK3CA PIK3CB PIK3CG PMAIP1 PPARG PRDM1 PRKCI PTPN2 RECQL RET RPS6KA4 RUNX1 SCG5 SF3B1 SH2B3 SH2D1A SHOC2 SLFN11 SOCS1 SOCS3 SOX2 SRC STAT3 TBL1XR1 TET2 TNFAIP3 TNFRSF14 TRAF5 UBR5 USP8 WWTR1 XBP1 XIAP XPO1 ZFP36L1
Column: 12943_2021_1462_MOESM2_ESM.xlsx-Table_S7-Table_S7_Summary_of_Tumor_immunity-related_OGs_TSGs

Genes (208): ADAR ADNP ALG1 ALKBH3 APC ARID1A ARID2 ASF1A ASH1L ASH2L ATAD2B ATF2 ATF7IP ATM ATP2A2 ATP5F1A ATRN ATRX AURKA AXIN2 B2M BAHD1 BAZ2B BCOR BRCA2 BRD1 BRWD3 BTG3 CASP8 CBX6 CBX7 CCNC CDC42 CDC5L CDK9 CDKN1B CENPA CHAF1B CHD3 CHMP3 CIITA CSDC2 CTCF CTCFL CTNNB1 CXCR4 DICER1 DKC1 DNMT1 DNMT3B DNMT3L ECT2 EGLN1 EGLN3 ELAVL3 ENG EPHA6 ERBB3 ESCO2 EXOC2 FBXW7 FMR1 FOXM1 FUBP1 FUBP3 GAK GRHL1 HDAC1 HDAC3 HEMK1 HIF1A HLA-DMA HLTF HMGB3 HMGB4 HMGN1 HNRNPA1 HNRNPH2 HNRNPK HNRNPM IL12A IL1R2 ING3 INPP5K INTS12 ITGAV JAK2 KAT8 KDM3A KDM4D KDM5A KDM5C KLRK1 KRAS LAMTOR3 LARP4 LGALS13 LGALS14 LGALS16 LRSAM1 LTBR MAP2K3 MAPK3 MATR3 MBD3L1 MED8 METTL25 MSL3 MTA2 MTA3 NAP1L3 NCOR2 NEDD1 NEIL1 NIP7 NTHL1 NTMT2 OGFOD1 PAK2 PAX5 PCBP3 PCBP4 PDCD11 PDPN PHC2 PHF11 PHF8 PNO1 POLR2A PPME1 PRDM11 PRDM5 PRDM6 PRDM8 PRKAB2 PRKCE PRKD1 PRKRA PSMA3 PSMB8 PTEN PTGER4 PUM2 RAB33B RACGAP1 RACK1 RAD54B RB1 RBBP4 RBM22 RBM6 RBMX RCOR2 RELB RIPK1 RNASE12 RNF2 RNF4 RNF43 RPL7 RPS11 RUVBL1 SAMD3 SASH1 SETD5 SETDB1 SIRT1 SIRT4 SMARCA1 SMARCB1 SMARCE1 SMC1B SMC3 SMNDC1 SNAP91 SNRPD2 SSB STAT1 STIM1 SUPT7L SUZ12 TADA1 TAF1L TAF8 TAP2 TARDBP TDRKH TIAL1 TINAGL1 TNFSF9 TP53RK TRIB3 TRIM28 TSC1 UBE2C UHMK1 UHRF1 UHRF2 UNK UNKL VHL VHLL XRN1 YTHDF1 ZC3H12A ZC3H12B ZCRB1 ZFP36L1
Column: 12943_2021_1462_MOESM2_ESM.xlsx-Table_S8-Table_S8_Summary_of_ICB_enhancer_genes_and_ICB_suppressor_genes

Genes (378): ACY1 ADAR ADNP AJUBA ALG1 ALKBH3 AP2S1 APC AR ARHGEF7 ARID1A ARID3B ARID4A ARIH1 ASF1A ASH1L ASH2L ATAD2B ATF2 ATF7IP ATM ATP2A2 ATP5F1A ATRN ATRX AURKA AXIN2 B2M B3GALT4 BAHD1 BAZ2B BCL10 BCL11B BCL2L11 BCL6 BCOR BRCA2 BRD1 BRWD3 BTG3 C4A CALR CASP8 CBFB CBX6 CBX7 CCNC CD58 CDC42 CDC5L CDK13 CDK6 CDK8 CDK9 CDKN1B CEBPA CENPA CHAF1B CHD3 CHEK2 CHMP3 CIITA CMIP CREB1 CREBBP CSDC2 CTCF CTCFL CTNNB1 CXCR4 CXXC1 DCUN1D1 DDX41 DDX59 DERL2 DICER1 DKC1 DNMT1 DNMT3B DNMT3L DTX1 ECT2 EGLN1 EGLN3 EGR1 EIF4A2 EIF4E ELAVL3 ENG EPHA6 ERAP1 ERBB3 ERP44 ESCO2 ESR1 ETV1 ETV6 EXOC2 FADD FAS FLCN FLT1 FMR1 FOXM1 FUBP1 FUBP3 FYN GAB1 GAB2 GAK GFM1 GNA11 GNAQ GRHL1 GSK3B HDAC1 HDAC3 HEMK1 HIF1A HLA-DMA HLTF HMGB3 HMGB4 HMGN1 HNRNPA1 HNRNPAB HNRNPH2 HNRNPK HNRNPM HNRNPU IARS2 ICAM1 IFNAR1 IFNAR2 IFNGR1 IFNGR2 IK IL12A IL1R2 IL3 ING3 INPP5K INPPL1 INTS12 IPMK IRF1 IRF8 IRF9 ITGAV JAK1 JAK2 KAT8 KCTD5 KDM3A KDM4D KDM5A KDM5C KLF2 KLRK1 KRAS KSR2 LAMTOR3 LGALS13 LGALS14 LGALS16 LRSAM1 LTBR MAP2K3 MAP3K13 MAPK3 MARS2 MATR3 MBD3L1 MECOM MED12 MED14 MED23 MED8 METTL25 MFN1 MOGS MON2 MPHOSPH8 MSL3 MTA2 MTA3 MUTYH NAP1L3 NCKAP1 NCOA3 NCOR2 NCSTN NEDD1 NEIL1 NFE2L2 NFKB2 NFKBIA NHLRC4 NIP7 NLRC5 NME3 NRAS NRBP1 NTMT2 NTRK2 NTRK3 NUF2 NUP98 NXT1 OGFOD1 OTUD5 P2RY8 PAK1 PAK2 PAX5 PCBP3 PCBP4 PDCD1 PDCD11 PDIA3 PDPN PDS5A PEX1 PHC2 PHF11 PHF12 PHF6 PHF8 PIGM PIK3CA PIK3CB PIK3CG PKN2 PMAIP1 PNO1 POLR2A PPARG PPME1 PPP6C PRDM1 PRDM11 PRDM5 PRDM6 PRDM8 PRKAB2 PRKCE PRKCI PRKD1 PRKRA PRR3 PSMA3 PSMB8 PTEN PTGER4 PTPN11 PTPN2 PUM2 RAB33B RACGAP1 RACK1 RAD54B RB1 RB1CC1 RBM22 RBM25 RBM6 RBMX RCE1 RCOR2 RECQL RELB RET RIPK1 RNASE12 RNF2 RNF4 RNF43 RPL7 RPS11 RPS6KA4 RRAGA RRP7A RSF1 RUNX1 RUNX2 RUVBL1 SAMD3 SASH1 SCG5 SETD5 SETDB1 SF3B1 SH2B3 SH2D1A SHMT2 SHOC2 SIN3A SIRT1 SIRT4 SLFN11 SMARCA1 SMARCB1 SMARCE1 SMNDC1 SMS SNAP91 SNRPD2 SOCS1 SOCS3 SOD2 SOX2 SP3 SQSTM1 SRC SSB SSBP4 STAT1 STAT2 STAT3 STEEP1 STIM1 STK38 SUPT7L SUZ12 SYTL3 TADA1 TAF1L TAF2 TAF8 TAP1 TAP2 TAPBP TARDBP TBL1XR1 TDRKH TET2 TIAL1 TINAGL1 TMED5 TNFAIP3 TNFRSF14 TNFRSF1A TNFRSF1B TNFSF9 TP53RK TPR TRADD TRAF1 TRAF5 TRIB3 TRIM28 TRPM7 TSC1 UBE2C UBE2J1 UBE4B UBR5 UHMK1 UHRF1 UHRF2 UNK UNKL USP7 USP8 VHL VHLL VPS13A WWTR1 XBP1 XIAP XPO1 XRN1 YTHDF1 ZC3H12A ZC3H12B ZC3H4 ZCRB1 ZEB2
Column: 12943_2021_1462_MOESM2_ESM.xlsx-Table_S9-Table_S9_Summary_of_positive_regulators_and_negative_regulators

Paper: PMC8722047 (part 2 of 2)
